Paper: PMC11382264
Gene lists read by software from the paper's tables and supplementary files (Rummagene). Names were converted to human gene symbols, whatever the organism studied; row order is not kept.

Column: jo4c01192_si_001.pdf-4-Atom
Genes (5): C12orf57, C5, C6, C2, C3

Column: jo4c01192_si_001.pdf-9-Atom
Genes (5): C5, C4A, C2, C3, C9

Column: jo4c01192_si_001.pdf-9-Atom_1
Genes (6): F3, C2, C12orf57, C6, F2, C7
